Source: Rummagene, which extracts columns of genes from supplementary tables. Genes are given as human symbols even where the study used another organism, and not in the table's order.

Genes (9): LY96, S100A8, CSTA, TLR4, S100A7, NCF2, MYD88, MMP9, S100A12
Column: 41598_2024_Article_70223.nxml-Table_2-Entity_1

Genes (6): S100A7, S100A8, CSTA, S100A12, CD33, S100A9
Column: 41598_2024_Article_70223.nxml-Table_2-Entity_2

Paper: PMC11330479
